Paper: PMC8916103
Source: Rummagene, which extracts columns of genes from supplementary tables. Genes are given as human symbols even where the study used another organism, and not in the table's order.

Column: fgene-12-699503.nxml--Gene_symbol
Caption: TLR2 related to prognosis were obtained. The coefficients of each gene are shown in **Table 1**  Genes included in the prognostic gene signatureBIRC2CD274IRGMANXA2GBP5TXNIPPOP1GBP1DHX9TLR2
Genes (10): DHX9, IRGM, TLR2, GBP1, BIRC2, CD274, POP1, ANXA2, GBP5, TXNIP

Column: Table1.xlsx-Sheet1-Symbol; Table1.xlsx-Sheet2-Symbol
Caption: Click here for additional data file
Genes (120): ELAVL1, TXNIP, CLEC5A, ALK, FGF21, APIP, GZMA, ANXA2, UBE2D2, TP53, ATF6, HMGB1, GBP5, CHI3L1, FOXO3, PRDM1, CASP1, TNF, CASP5, GSDMB, MEFV, IL13, PECAM1, PARP1, CXCL8, GJA1, CAPN1, LYST, NLRP7, NLRC4, IL36G, DDX3X, AGER, CASP6, IL1RN, NLRP13, IRF3, SQSTM1, EGFR, HDAC6, ORMDL3, VIM, CASP3, TP63, PYDC2, GSTO1, CASP8, POP1, ZBP1, BIRC3, LY96, BST2, TLR2, BCL2, AIM2, NOS2, STAT3, STING1, TUBB6, CPTP, IL1B, BTK, GSDME, GPER1, CTSG, GSDMC, MDM2, BNIP3, AKT1, IL36B, TET2, SERPINB1, NOS1, BECN1, GLMN, GBP1, TREM2, CD14, IRF2, NEK7, TFAM, GSDMD, IL18, NLRP3, NLRP9, GSDMA, MRE11, CASP4, NLRP1, PANX1, MST1, PYCARD, GZMB, APOL1, SIRT1, IRGM, STK4, JUN, PRF1, IFI16, NAIP, IRF1, NFKB1, LRPPRC, MALT1, IL32, DHX9, ANO6, CAMP, CEBPB, P2RX7, BIRC2, IL13RA2, MKI67, FADD, RIPK3, EEF2K, NR1H2, PRTN3, CD274
